Source: Rummagene, which extracts columns of genes from supplementary tables. Genes are given as human symbols even where the study used another organism, and not in the table's order.

Genes (40): IKZF3, BCL11B, CDK12, CDH11, ARID2, TP63, CBFA2T3, RHOA, VHL, KNSTRN, DCC, ATIC, AXIN2, STAT6, ERCC4, ZNF384, PHF6, CEP43, ARHGAP26, ERCC3, CTCF, CCNC, RAD17, EZH2, DDB2, KDM6A, LASP1, IL2, POU5F1, KLK2, SGK1, BCL2, PCBP1, MACC1, RNF213, MTOR, ALK, EPHA3, SSX1, IL7R
Column: mmc1.pdf-4-SRC

Genes (40): MB21D2, DNM2, GOLGA5, TCF7L2, PALB2, NTHL1, MAP3K1, BTK, CSF1R, GPC5, HOXA13, MUTYH, FUBP1, IDH1, SETD2, STIL, DDX3X, SLC34A2, SMAD2, AFF3, MECOM, IGF2BP2, HOXA11, PIK3CB, NRG1, SMARCE1, KTN1, TAL1, ECT2L, ETNK1, FANCD2, PTCH1, B2M, JAK2, FOXA1, TCL1A, JUN, MLLT11, FBXO11, NFIB
Column: mmc1.pdf-4-PRPF40B

Genes (40): TRIP11, WT1, TNFRSF14, CNTNAP2, TAF15, PIK3CA, COL3A1, CSMD3, NDRG1, PAX7, GPC3, PRDM2, SDHB, FCRL4, SIX1, CDKN2A, TMEM127, DDX6, SOCS1, CBLB, MLLT6, CDC73, CHCHD7, CDK6, REL, CEP89, ATRX, MUC4, CDX2, HSP90AB1, FANCC, PTPRD, HNF1A, ABI1, FEV, BCL3, BCL10, ZEB1, MDM4, HMGA1
Column: mmc1.pdf-4-TRRAP

Genes (40): SPOP, PAFAH1B2, RB1, STRN, ZNF331, AFF4, GATA2, BCL9, RALGDS, PBRM1, PAX3, PDE4DIP, PDGFB, MYO5A, SS18L1, CRLF2, ACSL6, POU2AF1, FAT4, ACVR2A, MYD88, TPR, WNK2, SFRP4, H4C9, CHST11, LMO2, HOXC11, MAP2K2, BAZ1A, UBR5, ERC1, MUC16, TNC, SND1, RBM15, CNBP, NSD1, SS18, TFG
Column: mmc1.pdf-4-NCOA1

Genes (40): COL2A1, KMT2D, NCKIPSD, TLX1, SYK, VAV1, CBL, CRTC1, RARA, HEY1, DDIT3, ABL1, HOXD13, TRIM24, AKT1, CBFB, CD274, ARHGAP35, JAK1, FOXO4, BRD3, EXT2, ELL, EPHA7, EPAS1, CCR7, CD79B, CREB1, NTRK3, AFF1, CRNKL1, CD79A, APOBEC3B, RUNX1T1, LRP1B, SETDB1, CHIC2, SMARCA4, RET, TSC2
Column: mmc1.pdf-4-H3F3B

Genes (40): CASP3, AKAP9, CD28, DICER1, PRKACA, CNOT3, ROS1, BMP5, EXT1, CNBD1, CANT1, MGMT, HNRNPA2B1, BIRC6, TP53, RNF43, SF3B1, PSIP1, CD74, TEC, MNX1, TCF12, SNX29, ARHGEF12, PTPN13, WWTR1, ZFHX3, SDHA, NFE2L2, FAM135B, USP6, NF2, BLM, SOX21, CDKN2C, MAPK1, CAMTA1, RAD21, RAD51B, PDGFRB
Column: mmc1.pdf-4-NUP214

Genes (40): TNFRSF17, ARID1B, SMAD4, MLLT10, PRKAR1A, GOPC, KLF4, NR4A3, PTPRC, DAXX, TSC1, RFWD3, FSTL3, ZNF429, HLA-A, MYOD1, H3-3A, MN1, PWWP2A, COX6C, XPO1, PDCD1LG2, XPC, GNAQ, GATA3, SIRPA, SUZ12, MYH9, COL1A1, MSH6, SRGAP3, YWHAE, AKT3, CLTC, PTEN, POLD1, KIT, PLCG1, HERPUD1, HIP1
Column: mmc1.pdf-4-MYC

Genes (39): BCL11A, LARP4B, ERCC2, USP44, BIRC3, FAM47C, SH3GL1, CDKN1B, PRDM16, FBXW7, PPFIBP1, PPM1D, ZRSR2, MED12, SDC4, BAX, DDX5, CTNNA2, HOXC13, TFEB, CXCR4, FH, ETV1, NCOR2, ZNRF3, GNA11, FANCF, EZR, POT1, FLNA, MAP2K1, BRD4, FAM131B, PAX8, FOXR1, LMNA, CCDC6, WIF1, EIF3E
Column: mmc1.pdf-4-TRIM33

Genes (40): MYCN, FANCG, TBX3, MAF, PPARG, ERBB4, PBX1, SIX2, FLI1, FGFR3, EGFR, ISX, ACSL3, PAX5, POLE, NFKBIE, KDM5C, PPP6C, CASP8, CUX1, FOXO3, SFPQ, TAL2, IRF4, PLAG1, SETD1B, LEF1, MYH11, CHD2, GRM3, GRIN2A, FLT3, SALL4, SPEN, KLF6, PTPRT, CREB3L2, PRRX1, CHD4, KAT7
Column: mmc1.pdf-4-KRAS

Genes (26): PMS1, PTPN6, CUL3, RBM10, PTPRK, NFKB2, CREB3L1, CDK4, TERT, SBDS, U2AF1, ETV4, POLG, EIF1AX, LATS1, ALDH2, IKZF1, FGFR4, SETBP1, RGS7, TSHR, VTI1A, ERCC5, CNTRL, CYSLTR2, LIFR
Column: mmc1.pdf-5-ARHGEF10

Genes (26): SET, KIF5B, KIAA1549, ROBO2, SUFU, USP8, TFE3, ARHGAP5, BMPR1A, EP300, FBLN2, SLC45A3, MPL, TPM4, NFATC2, A1CF, CYP2C8, FES, BCL2L12, MAML2, HMGA2, MSH2, NAB2, NUP98, RMI2, PATZ1
Column: mmc1.pdf-5-TBL1XR1

Genes (26): SRSF2, KAT6B, MAP3K13, CLP1, CDH17, TRAF7, USP9X, TRIM27, LATS2, RUNX1, IL21R, ITGAV, CCNE1, HOOK3, NT5C2, ASPSCR1, SMARCB1, P2RY8, DDR2, FOXP1, ELF4, CCND2, CREBBP, BCOR, ATP1A1, FGFR2
Column: mmc1.pdf-5-TET1

Genes (25): BCL7A, GATA1, RPN1, CSF3R, DCAF12L2, EED, N4BP2, MLH1, NOTCH1, SH2B3, LEPROTL1, TFPT, ZBTB16, LZTR1, NACA, IDH2, KEAP1, BCL9L, PHOX2B, FAT1, NUMA1, EBF1, FAT3, ESR1, IL6ST
Column: mmc1.pdf-5-SMARCD1

Genes (26): CIC, MAX, ETV5, NPM1, FANCE, PIK3R1, DROSHA, TFRC, CD209, MLLT1, MYCL, CCND3, TMPRSS2, TLX3, BCR, PTPRB, MALT1, RSPO2, ATP2B3, ARID1A, CYLD, ELN, RPL5, XPA, NF1, MSI2
Column: mmc1.pdf-5-PRDM1

Genes (26): RPL22, CLIP1, WRN, TET2, KDM5A, PRF1, MYB, GAS7, RABEP1, FHIT, PTK6, FOXL2, CARD11, STAT5B, CASP9, ZNF479, ZMYM2, NCOA2, DDX10, GPHN, EPS15, ARHGEF10L, STAT3, CRTC3, KAT6A, CHEK2
Column: mmc1.pdf-5-LPP

Genes (26): FANCA, ZMYM3, BARD1, OMD, MLF1, PRKCB, BCORL1, CARS1, MITF, TNFAIP3, CLTCL1, BTG2, PPP2R1A, PREX2, CCND1, CTNND2, CIITA, KDR, FNBP1, CPEB3, DEK, QKI, SDHC, FUS, BRAF, LCK
Column: mmc1.pdf-5-9-Sep

Genes (26): EWSR1, HRAS, TENT5C, TPM3, NTRK1, EML4, ATM, RHOH, DNMT3A, FOXO1, LYN, ERG, KCNJ5, THRAP3, LRIG3, ASXL1, PICALM, RANBP2, NIN, ACVR1, STAG2, ETV6, BCLAF1, RAP1GDS1, LYL1, WAS
Column: mmc1.pdf-5-EIF4A2

Genes (26): CBLC, HSP90AA1, OLIG2, ARNT, CDH10, CALR, RECQL4, AKT2, ARAF, FLT4, IKBKB, FIP1L1, ITK, ERBB3, AMER1, MSN, ZNF521, ASXL2, GLI1, SKI, ELF3, MLLT3, PDGFRA, NCOR1, HOXA9, MET
Column: mmc1.pdf-5-KDSR

Paper: PMC10918220
